Paper: PMC2955036
Gene lists read by software from the paper's tables and supplementary files (Rummagene). Names were converted to human gene symbols, whatever the organism studied; row order is not kept.

Column: 1472-6807-10-29.nxml--Positions_from_C-terminal
Caption: in strands, χ2 values for all positions are calculated according to equation 2. All **1**  χ2 values for Amino Acid Compositions at different positions in β-strandsC-capC1C2C3C4C5C6C7C8C9C10
Genes (8): C12orf57, C2, C3, C4A, C5, C6, C7, C9
